Paper: PMC11186061
Source: Rummagene, which extracts columns of genes from supplementary tables. Genes are given as human symbols even where the study used another organism, and not in the table's order.

Column: ADVS-11-2309069-s001.pdf-7-Atom_2
Genes (8): C12orf57, C2, C3, C4A, C5, C6, PLAC8, SUPT20H

Column: ADVS-11-2309069-s001.pdf-7-Atom_3
Genes (8): BBS9, C3, C4A, C5, C6, C7, C9, SUPT20H

Column: ADVS-11-2309069-s001.pdf-8-Atom_1
Genes (6): C2, C3, C4A, C5, PSMD1, TBL1XR1

Column: ADVS-11-2309069-s001.pdf-8-Atom_2
Genes (9): C12orf57, C2, C3, C4A, C5, C7, C9, PLAC8, PSMD1

Column: ADVS-11-2309069-s001.pdf-9-B
Genes (9): C12orf57, C2, C3, C4A, C5, C6, PLAC8, PSMD1, TBL1XR1

Column: ADVS-11-2309069-s001.pdf-9-C
Genes (10): BBS9, C12orf57, C3, C4A, C5, C6, C7, C9, PLAC8, SUPT20H
